Paper: PMC10300105
Gene lists read by software from the paper's tables and supplementary files (Rummagene). Names were converted to human gene symbols, whatever the organism studied; row order is not kept.

Column: mmc2.xlsx-Supplementary_Table_S2-Unnamed_1
Caption: Supplementary material
Genes (465): GNL3 MIA2 TBCE TARS2 ACADS DOCK9 EFEMP1 GMPR2 SAP18 HMGB3 WTAP FEN1 HNRNPC CALU ADH5 DPY19L1 ARID1A MAOA BASP1 INTS7 GSTM2 ATXN2L CSE1L ITGB5 DAG1 RBM17 RPL38 CAPG EIF3J PABPN1 SART3 SUPT16H CYRIB ARPC1A MMP14 PLAA MFGE8 EEF1G PSMD7 SNRNP200 ST13 HGH1 RBM39 ACTR3 ACTR2 NCSTN ARHGEF2 NFU1 LZIC ALDH3A2 MX2 GNAO1 PANK4 BRIX1 DHX36 ADPGK SERPINB8 ADAR THBS2 EEF1D AMPD2 NOP58 RTCA NUP85 KHDRBS1 CTSH MFN2 PTGFRN MPRIP NUP155 SART1 SSU72 DYNC1LI2 COL6A6 SAFB PLSCR1 NPM1 PDS5A VPS35 GOT1 GNA11 CRTAP NONO EPS15 INPP5D WASHC2A PYGM RAB31 TBC1D5 TRRAP TBL1XR1 MRE11 EFEMP2 SNRPA NUDCD1 SNRPC PPIL1 UPP1 DNM1L PRMT1 DKC1 PAFAH1B3 EDF1 HNRNPUL2 PSMD6 SEPHS1 SEC14L1 CBL PRPF6 NUDT12 ATP5F1A PML PTPN1 FAM162A LUC7L3 SRRT NOP2 PICALM PFKM EIF2AK2 CBX5 EXOSC3 NIBAN1 NCOA5 HMGB2 CAMK2G ARPC1B GSTM3 COPE CAVIN1 LARS1 PSME3 HNRNPU OGFR FKBP10 SNAPIN SSBP1 ARPC5 H1-2 FAM114A1 TFRC ATP5PO CSTF2 HNRNPH1 XPO5 TRIM28 AEBP1 TWF2 MUC2 FKBP5 KRAS SMC1A CMBL TALDO1 SNRPD3 ACTR1B NPEPPS ARMCX3 ALDH1A1 ERH NUP133 SLC25A4 NLN PLAUR NBEAL2 SF3B5 SPARC P4HA1 PYCR1 LYAR PLOD3 LTBP1 SFXN1 MTA2 SUMO1 MAPK14 FHL3 THRAP3 TIMP1 UBA2 NUP153 IMPA1 SFPQ PDS5B BUD31 LMNB1 CNOT9 PTGES3 VDAC1 SMARCD2 OS9 DRG1 PSMD13 ETFDH HADH BGN SWAP70 GAR1 IDH2 TRIP12 U2AF1 HSPA2 ILF2 COL12A1 MYD88 RUVBL2 MYH9 RCN3 PPIH ARHGAP4 NFYC TOR1A DNAJA1 ISLR RIGI CAMK2D THBS1 DARS1 PRKDC PDPN NEGR1 PEX11B TRPV2 WDFY1 RANGAP1 MECP2 HDGF CHST14 SND1 GGT5 ITGA3 CAPN5 GIGYF2 RSL1D1 GLG1 FH MYO9B ATP5PB H6PD RUVBL1 NUP54 DNAJC9 CD55 CRYAB ABCC1 GSN NUP37 FOXK1 RALGAPB PKM FUBP3 SDF2L1 MYBBP1A NUP43 ENG SP100 POP1 RAB3GAP2 RPS4X GGA1 ATP5F1C SF3A1 BCAP31 SFXN3 SMARCC1 VCAN EML1 STT3B DPY30 RAD50 INTS13 TNXB GNG2 ADH1B RNMT ADAM17 ILF3 FSCN1 TMOD3 HSF1 SELENBP1 SHMT1 TKT SCAMP3 PLOD2 ASS1 FCGBP LAMTOR1 CBX3 SRSF1 PSMD12 SET ABCF1 ERO1A TCOF1 OGDH PLA2G2A TBL3 NTPCR ABHD16A ADPRS ELOC TRA2B CKAP5 EIF2S2 SF3B3 APOA4 HMGA1 SERPINE2 TAGLN2 CBR3 PDP1 FBLN2 PDXK KDM3B RBM15 NOP56 PLEKHA2 LYPLAL1 THOC1 AMPD3 HNRNPR SLC16A3 HARS1 ASMTL PPFIA1 ACTR1A MXRA5 NT5C2 OSGEP DNAJC10 RPL24 TIPRL SH3PXD2B DOCK1 ARHGAP18 PNP HNRNPL FHIP2A APRT CLPP CKB ALDH6A1 GNB1 IKBIP S100A11 ATP2B1 IPO5 PAPOLA EIF6 TPM4 LMAN2L HSPB1 ACO2 PAFAH1B2 AGL AKR7A2 SYNCRIP LHPP POSTN RAB32 CLCA1 KARS1 DDX27 TMEM65 SULF1 UBFD1 CNN2 BAZ1B HMOX2 SNRPD2 DLST NOC2L CCZ1B EIF5B TMT1A RANBP2 P4HA2 CLIC1 SERPINH1 MMP2 FKBP9 FTL SARS1 RAB13 CPSF7 NAPG ENO2 CHMP4B GRSF1 PRPF3 FHL2 EXOSC6 PTGR3 CAMK2B FHL1 PACSIN2 STXBP3 GOLGA4 RBM26 ABCE1 ARHGDIA RDH14 ARHGEF1 SON GMPS BOLA2B VARS1 RAE1 SLC12A9 NUP98 CBFB SMC3 SSRP1 XPOT GNL1 IFI16 DDX17 NNMT TMEM119 SF3B2 NUP214 CAB39L IPO7 IGFBP7 XPO1 PFN2 ASAP1 NUP93 SNRPB2 BID CSRP2 FKBP7 ICAM1 UBA6 NFKB2 TOP1 AKAP8L LSM2 ADD3 UBE2V2 DPF2 BZW1 MRPS31 NUP88 LTBP2 TOP2A POLR2E TFAM HNRNPM P3H1 NDUFS4 RNASE4 XPO4 PPM1A CAPZA1 STK4 RFTN1 RTF1 EBNA1BP2 H1-4 ARRB1 SNRPA1 LSM8 CD82

Column: mmc2.xlsx-Supplementary_Table_S3-Unnamed_1
Caption: Supplementary material
Genes (423): HNRNPU FH TAGLN NOP2 AAAS VAMP8 MTOR MXRA5 DDX18 HNRNPC LDHA UPP1 RTN3 LYAR C1S CAVIN2 NHP2 POLR2E SDHA VNN1 LSM2 SMC3 OPTN CMTR1 SULT1A1 JAM3 PFKM ATP1B1 TAP1 RBX1 ORM1 PDS5B ECI2 SF3A1 ACADVL C3 PPM1G SPARCL1 TPBG COX6B1 PLOD3 CCT2 MYL6B ITIH5 SLC25A5 PSMB8 PRDX4 SSB NUCLEOLIN HCCS COXFA4 AIFM1 SLC25A3 SUCLG2 LAMA4 NUDT12 ACE G3BP1 ATP5ME APOA1 RUVBL2 AFG3L2 PDPN PABPC1 CNOT9 NASP MX2 OGFR RFC4 ATP5PO KRT19 COX7A2 SNRPD2 PML LAMA2 ADAR ITGA7 SRSF7 PRNP HPRT1 CMPK1 APEX1 RNF213 CNBP ERH AGL ITPA PSMA2 PYGM MCM3 RPA3 BASP1 DTNA IFIT3 SNRPA ATP5PD ACO2 RAD50 ITGB1 COX7C PDLIM3 ACADM FARP1 GTF2B XPOT CAD IFIT1 P3H1 BGN HADH NELFCD OAS2 VDAC3 IFIT2 CAPG TRA2B AK2 TPM4 CMBL COX6C MTCH2 CAMK2B MAOB SERPINH1 JAGN1 CSE1L SSRP1 CRYAB PSMA3 NDUFS8 TLE3 SERPINA1 LDB3 POSTN GSN NOP56 PES1 AUH ATP5PB COL15A1 ENG FBL MAOA NAMPT PSMA1 SNRPD1 SRM DCTPP1 PSIP1 STMN1 NUP93 SAMM50 DMD NNMT SLC29A1 NMI CA2 HMGCL VCAN MCM2 RAN PDCD4 MYLK SF3B3 SSBP1 RETSAT PCNA ITGA2 PRPS2 EDF1 DHX15 COX4I1 KARS1 COX7A2L EPRS1 SET ACADS OAT NUP205 COL3A1 COQ9 ETFDH TCOF1 PGM1 DAD1 PSMC6 SPARC NUDT21 BDH2 SVIL ECHS1 UGDH LAP3 NUP107 TPM2 HMGA1 ATP5F1A COX5B PPIA SORBS1 RRP9 THY1 CBX5 SNRPD3 TGFBI PLOD1 RACK1 ATP5PF EIF3J MDH1 ATP5F1B GSTM3 SCP2 SNRPB2 MYD88 NUP98 SFPQ CSTF2 DHRS7 OAS3 GNL3 PSMD7 PLOD2 SLC25A12 SUCLG1 NDUFB8 FBLN2 IFITM1 FMOD DBT CD14 EFEMP2 DLD IARS1 ACAA1 EHHADH PLAUR NUP153 SUPV3L1 DKC1 HNRNPA3 GNAO1 CAV1 CKB FHL1 OGDH ILF3 COL12A1 PNN C1R ANP32E ACSL5 SGCD MYO1C NDUFS6 ACOX1 SRSF1 PHLDB1 CD55 EIF2S2 ATP5F1C RPL34 CAVIN1 EEF1B2 ADH1C PCOLCE UROD SDHB KRT1 WFS1 FLNB MFN2 MRE11 SOD2 RSL1D1 NDUFA7 NPM1 SLC16A1 MARCKS TOP2A HMGB3 H2AZ1 MAPK14 GSPT1 PCBD1 U2AF1 MCCC1 MYH11 CPT2 IDH3A MSR1 TRIM28 NDUFS1 HDGF ALDH3A2 HSP90AB1 ILF2 HADHB DGAT1 RIGI VDAC1 CDA FABP5 PRKAR2B HSPB8 DDX21 MYBBP1A PTPN1 AOC3 NDUFS4 ALDH3B1 CRAT LYN LMNB1 PA2G4 ALDH6A1 NHERF1 PDLIM7 LGALS3BP UQCRC1 RPS5 NME1 PLSCR1 ITGB5 CCT4 SMARCC1 SERPINE2 NOLC1 CD151 CYB5A ACADSB TARDBP CBR3 ENO2 PTGES3 PTPN6 FEN1 ATP2B4 FAS SNRPA1 SQOR ETFB IDH2 DCK MCM7 CBR1 NDUFA5 FKBP5 EIF4A1 LTBP2 ATP2C1 RBM14 NDUFS7 RAE1 ITGB2 UQCR10 ADD3 SUPT5H PSMD3 CBX3 ABCE1 MX1 PNPT1 THBS2 MMP14 C1QBP STAT2 ALDH1A1 MMP2 ICAM1 ASS1 LUC7L3 PTPRC DEK XRCC6 FGL2 PRKDC HMGB2 COQ5 LDHB CRYZ EIF1AX EIF4H SYNCRIP SMTN SLC25A1 PARP12 THBS1 VBP1 HCLS1 STAT1 DES CYBB NDUFB4 UBA2 NBN SNRPB TFRC FXYD1 ACAT1 PSMD14 RAB31 PHF5A SRSF2 CD82 PPP1CA DLST SDCBP EPHX2 TST AIMP2 EIF4E RNMT HSPA2 CD9 MTIF2 TOP1 HNRNPR TRIM25 SLC25A4 RAB34 PAPSS2 TIMP1
